Paper: PMC5950583
Gene lists read by software from the paper's tables and supplementary files (Rummagene). Names were converted to human gene symbols, whatever the organism studied; row order is not kept.

Column: jcav09p1548.nxml--Gene_symbol
Caption: invasion and metastasis, and apoptosis of cancer by targeting different miRNAs and protein-coding genes **1**  Deregulated circRNAs in hepatocellular carcinoma (HCC) and their functionsMTO1ZKSCAN1SHPRHPRDM2ITCHSMYD4FAM53BHIPK3SNX27EIF4G3SLAIN1CDR1PABPC1
Genes (12): EIF4G3, FAM53B, HIPK3, ITCH, MTO1, PABPC1, PRDM2, SHPRH, SLAIN1, SMYD4, SNX27, ZKSCAN1
